Source: Rummagene, which extracts columns of genes from supplementary tables. Genes are given as human symbols even where the study used another organism, and not in the table's order.

Genes (23): NEK1, MATR3, OPTN, ALS2, VCP, VAPB, SLC52A2, ATXN2, C9orf72, CHMP2B, TBK1, FUS, TARDBP, ANXA11, KIF5A, SLC52A3, GRN, SOD1, SPG11, SPTLC2, AR, PFN1, UBQLN2
Column: 12916_2026_5111_MOESM1_ESM.docx-1-Gene

Paper: PMC13726358
